Paper: PMC3521176
Source: Rummagene, which extracts columns of genes from supplementary tables. Genes are given as human symbols even where the study used another organism, and not in the table's order.

Column: 1472-6785-12-11.nxml--Site_code
Caption: study sites, the numbers of plant species, pollinator species, and total species ranged from 3–**1**  Number of species and network metrics of plant–pollinator interactions in each study forestF1F2F3F4F5F6F7
Genes (5): F5, F7, F2, F3, ATP5PF
